Paper: PMC12877139
Gene lists read by software from the paper's tables and supplementary files (Rummagene). Names were converted to human gene symbols, whatever the organism studied; row order is not kept.

Column: 41531_2025_1248_MOESM1_ESM.docx-4-S6_Statistics_of_the_SNPs_Table_S6_Statistics_of_the_univariate_group_comparisons_between_the_ICD_and_No_ICD_group_for_SNPs
Genes (11): HTR2A OPRK1 OPRM1 DRD3 DDC COMT NOS1 NRG1 SLC22A1 DRD1 GRIN2B
